Source: Rummagene, which extracts columns of genes from supplementary tables. Genes are given as human symbols even where the study used another organism, and not in the table's order.

Genes (5): CCNG1 DLGAP2 MTCL1 MYRIP ULK4
Column: v1.xml-Table_3-Gene

Genes (2126): A2ML1 ABCA1 ABCA13 ABCA6 ABCC1 ABCC4 ABCG1 ABHD16B ABO ABR ABRAXAS2 ABTB1 ACAA2 ACAP2 ACAT1 ACKR3 ACOD1 ACOX2 ACSM2B ACSS1 ACTA1 ACTB ACTBL2 ACTC1 ACTL7A ACTL7B ACTL8 ACTN1 ACTR3B ADAM10 ADAM19 ADAM23 ADAMTS12 ADAMTS14 ADAMTS15 ADAMTS17 ADAMTS6 ADAMTS8 ADAMTS9 ADCY1 ADCY2 ADCY4 ADCY9 ADGRA3 ADGRB1 ADGRB3 ADH1C ADIPOR2 ADM ADNP ADO ADPRHL1 ADRA1A ADRA2C AGR3 AGXT AHR AHRR AJAP1 AKAP11 AKAP13 AKR1B10 AKR1C3 AKT1 ALDH1A1 ALDH1B1 ALDOB ALG10 ALLC ALOX12 ALOX15 ALOX15B ALPK1 ALPK3 ALPP ALX1 ALX4 AMBP AMOTL1 ANAPC4 ANG ANGPT2 ANKEF1 ANKK1 ANKLE2 ANKRD1 ANKRD13B ANKRD30BL ANKRD55 ANKRD60 ANKRD63 ANKRD9 ANXA1 ANXA10 AOPEP AOX1 AP1M2 AP5B1 AP5Z1 APBB1IP APLNR APMAP APOE APOH APOL3 APOL5 APP AQP3 AQP7 AQP9 ARAP3 ARFGEF2 ARG2 ARHGAP15 ARHGAP23 ARHGAP24 ARHGAP27 ARHGEF3 ARHGEF37 ARID5B ARK2C ARL4A ARL8B ARPC3 ARRB1 ARRDC1 ART4 ARVCF ARX ASAP3 ASB1 ASB2 ASCL2 ASGR2 ASH1L ASPH ASPHD2 ASPRV1 ASXL1 ASXL2 ATG10 ATG101 ATIC ATOH8 ATP10A ATP11A ATP11B ATP13A5 ATP1A4 ATP1B2 ATP2B4 ATP2C2 ATP4B ATP5MC3 ATP6V1B2 ATP7B ATPSCKMT AURKAIP1 AVP AVPR1A AXIN1 B3GNT2 B3GNT5 B3GNT7 B3GNT9 B4GALT5 B4GALT6 BARHL1 BATF BATF3 BCAT1 BCHE BCL11B BCL2L13 BCO2 BECN2 BEND7 BFSP1 BHMT2 BID BMP10 BMP3 BMPR1A BNIP3 BNIP5 BOC BPIFB1 BRD3 BRF2 BRINP1 BRMS1L BRSK2 BTN1A1 BTNL3 C10orf120 C10orf53 C11orf16 C11orf58 C12orf56 C12orf71 C13orf42 C13orf46 C16orf78 C17orf107 C1QA C1orf105 C1orf21 C1orf87 C20orf144 C20orf204 C2CD2 C2orf76 C4orf51 C5orf52 C6orf118 C6orf58 C6orf62 C7 C7orf33 C8orf33 CA13 CA4 CA6 CA7 CAAP1 CABCOCO1 CACHD1 CACNA1B CACNA1D CACNA2D3 CACNB1 CACNG3 CACUL1 CADPS2 CALHM5 CALML3 CALML5 CAMK4 CAMKK1 CAPN14 CAPN7 CAPN8 CARD10 CARMIL1 CASS4 CATSPER4 CATSPERB CAVIN2 CBLN1 CBLN2 CBX8 CC2D2B CCBE1 CCDC106 CCDC144A CCDC177 CCDC180 CCDC182 CCDC190 CCDC27 CCDC34 CCDC42 CCDC54 CCDC71L CCDC8 CCDC81 CCDC83 CCDC88C CCDC93 CCKAR CCL17 CCL2 CCL4 CCN6 CCNA1 CCND1 CCNL1 CCR7 CCR8 CCR9 CCT8L2 CCZ1B CD180 CD1C CD3E CD47 CD48 CD5L CD70 CD93 CDC14C CDC37L1 CDC42EP2 CDC50A CDC50B CDCP2 CDH20 CDH22 CDH5 CDH7 CDH8 CDHR3 CDK11A CDK14 CDK5R1 CDR2 CDS2 CDYL CEBPE CELSR1 CEND1 CENPS CENPU CEP164 CEP41 CEP72 CFAP126 CFAP184 CFAP77 CFP CHCHD4 CHD7 CHDH CHGB CHMP1A CHMP1B CHMP4B CHPT1 CHRNA1 CHRNA9 CHST2 CHST3 CHSY1 CIAO1 CIB3 CIB4 CIMAP1B CIMIP1 CIP2A CIROP CITED4 CKM CLASP2 CLCA1 CLDN1 CLDN15 CLDN23 CLDN24 CLDN25 CLEC16A CLEC2L CLIC3 CLIC4 CLNK CLPTM1L CLRN3 CLSTN2 CLVS2 CMTM6 CMTM8 CNST CNTNAP2 COG1 COL14A1 COL20A1 COL22A1 COL23A1 COL3A1 COL5A1 COL5A2 COL6A1 COL6A3 COL6A6 COL9A2 COMMD7 COMMD8 COMP COPG1 COPRS COPS8 COQ2 COQ8A CORO6 COTL1 COX5B COX7A1 COX7B CPA6 CPN1 CPNE2 CPNE6 CPNE8 CPQ CRABP2 CRB2 CRCP CREB3L1 CREB5 CREG1 CRHR1 CRIPT CRIPTO CS CSF2 CSF3R CSGALNACT1 CSMD1 CSNK1A1L CSNK2A3 CST7 CTBP2 CTCF CTLA4 CTNNAL1 CTNNBL1 CTSD CTTN CXCL12 CXCL2 CXCL6 CXCR1 CXCR2 CXCR4 CYBRD1 CYP1A1 CYP2B6 CYP2E1 CYP46A1 CYP4F8 CYP7A1 CYRIA DAAM1 DAB2IP DAGLA DAP DAZAP2 DCAF12L1 DCAF4L2 DCANP1 DCBLD2 DCC DCSTAMP DDI1 DDX20 DDX25 DDX43 DEDD2 DEFA5 DEFA6 DES DGKD DHX34 DIO2 DIO3 DIP2A DIPK1C DISP3 DKK1 DKK2 DLG5 DLST DLX5 DMRTA2 DMRTB1 DNAAF9 DNAH1 DNAH17 DNAH5 DNAH7 DNAJA2 DNAJB12 DNAJB6 DNAJC1 DNAL4 DOC2A DOCK2 DOCK9 DOK5 DOK6 DOP1B DPH3 DPP7 DPY19L1 DPYD DPYSL4 DRGX DSG1 DSG2 DSPP DTD1 DTHD1 DTX1 DUSP19 DUSP22 DUSP29 DUSP8 DUXA DYNC1H1 DYNC1LI1 DYNC1LI2 DYNLT5 DYRK2 EBF2 EBLN2 EBNA1BP2 ECHDC3 ECT2L EDAR EDARADD EDDM3B EEA1 EEF1A1 EEF1AKMT1 EFCAB6 EFNA5 EFNB1 EFNB2 EFR3A EGLN1 EGLN3 EGR2 EID3 EIF2A EIF2B2 EIF4A3 EIF4EBP3 EIF4G3 ELAPOR1 ELAVL1 ELFN1 ELK3 ELL ELMOD2 ELOVL7 EMB EMILIN2 EMILIN3 EMX2 EN1 ENPP2 ENPP6 ENPP7 ENTHD1 ENTREP1 EPAS1 EPC2 EPHA10 EPHB1 EPPIN-WFDC6 EPPK1 EPSTI1 ERCC4 ERCC6 ERFE ERG ERGIC3 ERLN ERN1 ERP44 ERRFI1 ETS2 ETV5 ETV6 EVA1A EVL EVPL EXO1 EXOC1L EXOC2 EXT1 EXTL1 EYA2 F5 FA2H FAF1 FAF2 FAM117B FAM120B FAM149A FAM167A FAM171A1 FAM177A1 FAM180A FAM193A FAM204A FAM209B FAM216B FAM222A FAM241B FAM24A FAM53A FAM53B FAM76B FAM89A FAM90A1 FAM90A26 FARS2 FARSA FASLG FAT2 FBL FBN1 FBN3 FBRSL1 FBXO9 FBXW11 FBXW5 FCGBP FCGR2A FCGR2B FCHSD2 FERRY3 FEZ2 FEZF1 FEZF2 FFAR2 FGF16 FGF19 FGF23 FGF3 FGL2 FH FHAD1 FIBP FIG4 FIGN FIS1 FIZ1 FKBP6 FLT1 FLT4 FMOD FNDC3A FNIP2 FNTB FOLR3 FOS FOSL2 FOXB1 FOXC1 FOXD2 FOXD4L5 FOXF1 FOXI3 FOXK1 FOXN2 FOXN3 FOXO1 FOXS1 FRAS1 FREM3 FRG2 FRG2C FRK FRMD4B FRY FRZB FSCB FTH1 FTO FUCA2 FURIN FUT9 FYN FZD1 FZD10 FZD4 FZD5 FZD6 FZD7 GABRA6 GABRD GABRG1 GABRP GABRR2 GAD2 GADD45B GADL1 GALC GALNT1 GALNT10 GALNT17 GALNT18 GALNT4 GALNT5 GALNT7 GAP43 GARIN2 GARIN5B GARIN6 GAS2L2 GAS7 GATA6 GBE1 GBP1 GBP5 GC GCA GCG GCM1 GCNT2 GCNT3 GDAP2 GDF7 GDPD4 GFI1 GFUS GFY GGTLC2 GHRH GHRHR GINS4 GIPC2 GJA1 GJA3 GLDN GLI2 GLIS3 GLRX2 GLS GMCL2 GML GNA12 GNA14 GNAQ GNAZ GNB1 GNG11 GORASP2 GP1BA GPAT3 GPAT4 GPATCH2 GPC5 GPC6 GPD2 GPER1 GPHN GPN1 GPR12 GPR137B GPR139 GPR151 GPR153 GPR17 GPR20 GPR25 GPR26 GPR3 GPR31 GPR45 GPR6 GPR63 GPR65 GPR87 GPRIN2 GPX6 GRAP2 GREM2 GRHL2 GRHL3 GRHPR GRIA2 GRIK3 GRIN2B GRK5 GRSF1 GRWD1 GRXCR1 GSC2 GSDMA GSTM5 GSTO2 GSX2 GTF3C1 GTPBP4 GUCA1B GUCA2B GUSB GYPC H1-0 H2BC12L H3-3A H3C6 H6PD HABP4 HASPIN HAX1 HBG1 HCN2 HDAC3 HDAC4 HDHD5 HEATR5B HECA HELZ2 HERPUD2 HES1 HFE HGD HHIP HHLA2 HID1 HIF1AN HINT3 HIPK2 HIVEP2 HIVEP3 HK3 HKDC1 HLA-B HLA-C HLA-DMB HLA-DPA1 HLA-DQA2 HLA-DRA HLA-F HMGB4 HMGCLL1 HMHB1 HNRNPAB HNRNPD HOXB1 HOXC13 HPCAL1 HPR HRH1 HRNR HS3ST1 HS3ST2 HS3ST3A1 HS3ST4 HS6ST1 HS6ST3 HSD17B1 HSD17B12 HSF2BP HSF4 HSPA9 ICAM3 ICAM5 IDO2 IER2 IFFO2 IFIT1B IFIT5 IFITM1 IFITM5 IFNK IFNW1 IFRD1 IFRD2 IGDCC3 IGF2BP3 IGFBP1 IGFBP7 IGFBPL1 IGLL5 IGSF10 IGSF6 IL13RA1 IL17A IL17C IL18RAP IL19 IL22RA2 IL23A IL23R IL27 IL2RA IL2RB IL4R IL6ST INHBA INO80C INPP4B INPP5A INPPL1 INSIG1 INSM1 INSR INSYN2B IQGAP2 IRAG2 IRF2 IRF2BP2 IRF4 IRX2 IRX5 ITFG1 ITGB5 ITIH3 ITLN2 ITPKB ITPKC ITPR2 ITSN1 IWS1 JADE2 JARID2 JPT2 JSRP1 JUN KANK4 KAT2B KAZN KBTBD11 KCNA6 KCNB1 KCNE3 KCNE4 KCNF1 KCNG2 KCNIP3 KCNJ12 KCNJ2 KCNJ6 KCNK1 KCNK12 KCNK5 KCNN4 KCNQ2 KCNS1 KCNU1 KCTD12 KCTD14 KCTD15 KDM4B KDM8 KHDRBS3 KIAA0319L KIAA1191 KIAA1614 KIF13B KIF19 KIF21B KIF24 KIF2B KIF5B KIFC1 KIR3DL2 KISS1 KLF12 KLF17 KLF4 KLF5 KLF9 KLHL28 KLHL29 KLHL38 KLK14 KLK15 KLRG2 KMT2C KNL1 KPNA1 KPNA3 KRCC1 KRT16 KRT17 KRT23 KRT24 KRT25 KRT27 KRT34 KRT5 KRT76 KRT78 KRT83 KRT85 KRTAP1-4 KRTAP10-6 KRTAP16-1 KRTAP19-7 KRTAP3-1 KRTAP5-11 KRTAP5-5 KRTAP5-6 LALBA LAMB3 LAMC1 LAMC3 LAMP3 LANCL2 LAP3 LATS2 LBHD2 LCE3D LCN2 LCN6 LEPROTL1 LGALS3 LGALS7 LHFPL2 LHFPL3 LHX4 LHX9 LIMCH1 LIMS1 LINGO1 LIPC LIPG LLGL1 LMAN1 LMO1 LMO2 LMO4 LMO7 LPO LRCH1 LRCOL1 LRFN1 LRG1 LRIG3 LRIT3 LRMDA LRP12 LRP4 LRRC14B LRRC25 LRRC38 LRRC43 LRRC47 LRRC74A LRRC8C LRRIQ4 LRRK1 LRRK2 LRRN1 LRRTM3 LSM12 LSM3 LTBP1 LURAP1L LUZP1 LY6D LY6L LY86 LY96 LYG2 LYL1 LYPD5 LYRM9 LYST LYZL1 LYZL2 LZTS1 MAB21L1 MAB21L3 MACC1 MACROH2A2 MAD1L1 MAD2L1 MAF MAFA MAFB MAGOHB MAJIN MALSU1 MAN1C1 MAN2A1 MAP2 MAP2K6 MAP3K13 MAP3K7 MAP6D1 MAP9 MAPK13 MAPK4 MAPK9 MARCO MARCOL MARVELD1 MAT2B MAU2 MBOAT1 MBP MCC MCHR1 MCHR2 MCM6 MCUB MEAK7 MED13L MED16 MED27 MED9 MELTF METTL4 METTL9 MEX3A MEX3B MEX3C MFAP2 MFHAS1 MGAT4A MGAT5 MGLL MICB MICU1 MIMS2 MINAR1 MINDY4B MISP MKI67 MKKS MLLT10 MLXIP MMP15 MMP17 MMP26 MMP9 MN1 MNT MPHOSPH9 MPPED2 MPV17L2 MRAP MRGPRX4 MRM1 MRPL1 MRPL13 MRPL3 MRPS28 MSI2 MSL2 MSL3 MSMP MSR1 MST1 MT1A MT4 MTCL1 MTCL2 MTF1 MTG1 MTMR7 MTNR1B MUC13 MUC15 MUC19 MVB12B MYBPC3 MYBPHL MYMX MYO10 MYO15B MYO1E MYOZ2 MYT1 MYT1L NAA25 NAA60 NACC2 NAF1 NANOGP8 NANOS1 NBPF1 NBPF9 NBR1 NCALD NCOR2 NCS1 NDE1 NDFIP1 NDN NDUFA9 NDUFB2 NDUFB9 NDUFC2-KCTD14 NDUFS6 NDUFV2 NEBL NEFL NEGR1 NEK7 NENF NET1 NEURL1 NEUROG1 NFATC1 NFATC2 NFIB NFKBIA NHLRC1 NID2 NINJ1 NIPSNAP3A NKAIN3 NKX2-3 NKX2-4 NKX2-8 NKX6-2 NLN NLRP14 NLRP5 NME1 NME3 NME7 NMNAT2 NNMT NOBOX NOP56 NOX3 NPAS1 NPAS2 NPAS3 NPBWR1 NPFFR1 NPIPB11 NPTX1 NPTX2 NR2E3 NR2F1 NRF1 NRIP1 NRIP2 NRXN2 NSMCE1 NSUN4 NT5DC1 NT5DC4 NT5M NTAN1 NTSR2 NUAK1 NUF2 NUP133 NUP210 NUP93 NUTM1 NUTM2A NXPE2 NXPH1 NXPH2 NXT1 OCLN ODF1 OGFRL1 OLA1 OLFM1 OLFM2 OLIG1 ONECUT3 OPHN1 OPRD1 OPTC OR10C1 OR10D3 OR10G2 OR10R2 OR11H2 OR12D3 OR13F1 OR2AG1 OR2B11 OR2B3 OR2C1 OR2M3 OR2S2 OR2T27 OR2V2 OR2Y1 OR4C13 OR4E1 OR4K15 OR4N2 OR51I1 OR52N2 OR56A3 OR5B3 OR5M11 OR6N2 OR8B4 OR9A4 ORM1 ORMDL2 OSBP OSBPL3 OSGEP OSGIN2 OSTM1 OTOG OTOP1 OTOP3 OTP OTUD3 OVCA2 OVOL1 P2RX7 P3H2 P3H4 P4HA2 PABPN1L PACS1 PACSIN2 PADI2 PADI3 PAF1 PAG1 PALD1 PALS2 PAM16 PANX3 PAPOLB PAPPA PAPSS1 PARD3 PARD6G PARN PARP1 PARP11 PARP12 PARP14 PARP4 PARVB PATL2 PBOV1 PBX1 PBX3 PBX4 PCBD1 PCBD2 PCDH17 PCDHA10 PCDHA13 PCDHA3 PCDHB10 PCDHB11 PCDHB12 PCDHB13 PCDHB14 PCDHB15 PCDHB16 PCDHB2 PCDHB3 PCDHB5 PCDHB7 PCDHB8 PCDHB9 PCDHGA10 PCDHGA11 PCDHGA12 PCDHGA6 PCDHGA8 PCDHGB1 PCDHGB5 PCDHGB6 PCDHGB7 PCP4 PCSK2 PCSK6 PCSK9 PCYOX1 PDCD7 PDE11A PDGFC PDHB PDLIM1 PDRG1 PDXDC1 PDZD2 PDZRN4 PELI1 PELI2 PENK PERCC1 PEX14 PFN4 PGAM5 PGBD3 PGK1 PGLYRP3 PGM1 PGM2 PGPEP1L PHETA2 PHLDA1 PHLPP1 PI4K2A PI4KA PIEZO2 PIK3AP1 PIK3CB PIK3R5 PILRA PIMREG PIP4K2B PIP5K1B PIP5K1C PIWIL1 PJA2 PKDCC PLAAT3 PLAUR PLBD1 PLCB4 PLCH1 PLCL1 PLD1 PLD4 PLD6 PLEKHA2 PLEKHA6 PLPP3 PLPP7 PLSCR2 PLXNA1 PLXNC1 PM20D1 PMAIP1 PMM2 PNMA8B PNRC1 POFUT2 POLE POLE4 POLN POLR1A POLR2D POLR2I POLR3K POLRMT POM121C POMT2 PON1 POTEA POU1F1 POU3F4 POU4F1 POU4F2 POU5F1B PPA2 PPFIBP1 PPFIBP2 PPIAL4G PPM1H PPP1R15B PPP1R17 PPP1R21 PPP1R2B PPP2R2A PRAM1 PRAMEF25 PRDM1 PRDM12 PRDM15 PRDM2 PRDM9 PRELID3B PREP PREX1 PRICKLE2 PRKAR2B PRKCE PRKCH PRLH PRLR PRND PROP1 PROS1 PROSER2 PRP4K PRPF8 PRR16 PRR20G PRR23B PRR23C PRR23E PRRT1B PRRX1 PRSS1 PRSS16 PRSS33 PRSS37 PRSS8 PSD2 PSG3 PSG5 PSG6 PSG7 PSMB8 PSMB9 PSMD10 PSMD7 PSTPIP2 PTCHD3 PTGER2 PTGER4 PTGES PTPN1 PTPN14 PTPRG PTPRJ PTPRQ PTX3 PTX4 PVALEF PXDN PYDC2 PYGB PYGM RAB10 RAB17 RAB31 RAB6B RAB8A RAC2 RADX RAG1 RALBP1 RALGAPA2 RALGDS RAMP3 RANBP3 RAP2A RAP2B RAPGEF1 RASGEF1C RASGRF1 RASGRP1 RASL10B RASL11A RASL11B RBAK-RBAKDN RBBP8NL RBM14 RBM44 RBP4 RBX1 RCAN1 RCBTB2 RCC1 RCN3 RCOR1 RD3 RDH14 RELL1 RFLNA RFLNB RFTN1 RFTN2 RGPD2 RGS10 RGS2 RHBDL2 RHEB RHOU RIMBP2 RIPK3 RIPK4 RITA1 RMI2 RNASE2 RNASE3 RND3 RNF122 RNF133 RNF138 RNF144B RNF148 RNF150 RNF152 RNF175 RNF19A RNF20 RNF212B RNF222 RNF24 ROBO1 ROBO2 ROPN1 ROR1 RPA3 RPEL1 RPGRIP1 RPL22 RPL36AL RPL37A RPL39L RPN1 RPS15A RPS29 RPS6KA2 RPS6KC1 RPUSD2 RSL1D1 RSPO2 RSPO4 RTCB RTN4IP1 RTN4RL2 RUFY1 RUNX1 RUNX3 RUSC2 RWDD4 RXFP3 RYBP S100A6 S100A7A S100A9 SACK1C SACK1F SALL3 SAMTOR SAR1B SBF2 SCAI SCARA5 SCARB2 SCG2 SCG3 SCGB1A1 SCGN SCIMP SCLY SCNN1G SCT SDC3 SDK1 SDR42E1 SEC11A SEC14L1 SEC31B SEC61B SEC61G SECISBP2L SECTM1 SEH1L SEL1L SELENOW SEM1 SEMA3A SEMA3D SEMA3E SEMA6A SENP6 SERINC5 SERPINA4 SERPINA5 SERPINB2 SERPINB3 SERPINB5 SESTD1 SETBP1 SETD6 SETDB2 SFMBT2 SFRP2 SFSWAP SFT2D2 SFT2D3 SGK1 SGMS1 SGMS2 SH2B2 SH2D4B SH3BGRL3 SH3BP5 SH3RF1 SH3TC1 SHANK2 SHB SHISA2 SHISA9 SHISAL2A SHKBP1 SHROOM1 SIAH2 SIAH3 SIGLEC5 SIGLEC9 SIK1 SIM1 SIPA1L2 SIPA1L3 SIVA1 SKIDA1 SLA SLA2 SLAMF7 SLC12A1 SLC12A8 SLC13A2 SLC15A4 SLC16A12 SLC1A1 SLC1A2 SLC1A3 SLC22A16 SLC22A23 SLC22A3 SLC24A2 SLC24A3 SLC24A5 SLC25A10 SLC25A27 SLC25A33 SLC25A43 SLC25A51 SLC25A52 SLC26A2 SLC26A9 SLC28A2 SLC2A10 SLC2A3 SLC2A5 SLC30A1 SLC34A3 SLC35A5 SLC35E1 SLC35F2 SLC35F3 SLC36A4 SLC38A8 SLC39A10 SLC41A2 SLC45A4 SLC46A2 SLC47A1 SLC49A4 SLC52A3 SLC5A1 SLC5A11 SLC5A3 SLC5A8 SLC66A2 SLC6A19 SLC6A3 SLC6A7 SLC71A2 SLC7A5 SLC9A9 SLCO1A2 SLCO1B1 SLCO3A1 SLFN12L SLFN13 SLIT1 SLK SLX4 SLX4IP SMAD2 SMAP2 SMARCE1 SMG6 SMIM20 SMIM23 SMIM30 SMIM35 SMKR1 SMOC1 SMOC2 SMURF1 SMYD3 SNRNP25 SNTB1 SNTB2 SNX1 SNX14 SNX16 SNX19 SNX24 SNX31 SNX8 SNX9 SOCS1 SORBS2 SORBS3 SORCS3 SORL1 SOWAHB SOX1 SOX3 SOX30 SOX9 SPADH SPATA24 SPATA31E1 SPATA31F1 SPATS2L SPEN SPG11 SPIC SPINDOC SPINT4 SPMIP10 SPMIP7 SPOCK1 SPP2 SPPL3 SPRED2 SPRR2B SPSB1 SPTLC2 SPZ1 SQOR SRBD1 SRD5A2 SRGAP1 SRGAP2 SRP68 SRPK1 SRRM4 SRSF9 SSPN STAB1 STAB2 STAC STAG1 STAU2 STBD1 STK17A STK17B STK24 STK33 STK35 STK39 STOX2 STT3B STX11 STX1B STX8 STYK1 SUB1 SUCO SULT2B1 SUMO4 SUN5 SUOX SUPT4H1 SV2C SYCE2 SYF2 SYNE3 SYNGR3 SYNJ2 SYT10 SYT11 SYT15 TACR2 TAF3 TAFA1 TARBP1 TAS2R16 TATDN2 TAX1BP1 TBC1D1 TBC1D14 TBC1D19 TBC1D2B TBX19 TBX21 TCERG1L TCHH TDP2 TDRD9 TEAD1 TECTA TEKT2 TEKT3 TEKT4 TENT5A TENT5C TEX101 TEX13C TEX15 TEX47 TEX48 TEX55 TFAP2B TFAP2C TFAP2D TFB2M TFCP2L1 TFF3 TGFBI TGFBR1 TGFBR3 TGM3 TGM4 THBS1 THBS2 THEM4 THNSL2 THOC1 THOC2 THSD4 THYN1 TICRR TIGD2 TIMM13 TIMM44 TIMP3 TIMP4 TINAG TKT TLR5 TM9SF3 TM9SF4 TMC1 TMCO5A TMED1 TMED10 TMEM100 TMEM125 TMEM150C TMEM154 TMEM163 TMEM17 TMEM170B TMEM178B TMEM18 TMEM182 TMEM186 TMEM200C TMEM204 TMEM242 TMEM247 TMEM25 TMEM33 TMEM37 TMEM38B TMEM45B TMEM52B TMEM61 TMEM69 TMT1B TNFRSF10D TNFRSF11B TNFRSF17 TNFRSF1B TNFSF11 TNFSF13B TNFSF18 TNRC6B TNS3 TOB1 TOX TPBGL TPD52L1 TPH2 TPSD1 TPST1 TRABD2B TRAF3IP3 TRAK1 TRAK2 TRERF1 TRHR TRIB1 TRIB2 TRIL TRIM10 TRIM26 TRIM31 TRIM39-RPP21 TRIM51 TRIML1 TRMT1 TRPC3 TRPC6 TRPV4 TSN TSPAN7 TSPAN9 TSPEAR TSSK2 TSSK6 TTC13 TTC32 TTC34 TTF2 TTI1 TTLL4 TUBA3E TUBB2B TUBB8 TUBB8B TULP3 TUSC3 TXLNA TXNL1 TYRP1 U2AF2 UBAC1 UBE2G1 UBE2H UBE2K UBE2L5 UBE2QL1 UBL4B UBLCP1 UBXN2A UCP2 UFSP1 UGCG UGT2B15 UHRF1 UNC45A UNC5A UNC93A UNC93B1 UNCX UQCRC2 UQCRFS1 UQCRHL URB2 URGCP-MRPS24 USB1 USP24 USP25 USP31 USP49 UST UTF1 UTP14A UTS2R VAMP5 VANGL1 VANGL2 VAPA VAT1L VAV3 VGLL3 VGLL4 VIL1 VIRMA VIT VKORC1L1 VPS13D VPS37C VPS39 VPS4A VPS4B VRK1 VSNL1 VSTM1 VSTM2L VWA3A VWA5B1 VWF WAPL WBP1L WDFY4 WDR11 WDR27 WDR41 WDR45B WDR59 WDR75 WDR88 WFIKKN1 WIPF3 WNK2 WNT11 WRNIP1 WWTR1 XCL2 XYLT1 XYLT2 YWHAQ ZAR1 ZBED4 ZBTB18 ZBTB46 ZBTB9 ZC3H12C ZCCHC24 ZDHHC11 ZDHHC11B ZFAND3 ZFP2 ZFP36L2 ZFP37 ZHX1-C8orf76 ZMAT3 ZMIZ1 ZNF184 ZNF217 ZNF229 ZNF268 ZNF274 ZNF337 ZNF475 ZNF518B ZNF519 ZNF521 ZNF536 ZNF552 ZNF587B ZNF592 ZNF595 ZNF608 ZNF609 ZNF621 ZNF628 ZNF660 ZNF664 ZNF676 ZNF70 ZNF704 ZNF706 ZNF727 ZNF728 ZNF750 ZNF766 ZNF780A ZNF786 ZNF792 ZNF80 ZNF804B ZNF814 ZNF827 ZNF831 ZNF883 ZNRF4 ZPLD1 ZRANB1 ZSCAN10 ZSCAN20 ZSWIM4 ZSWIM6 ZWINT ZZEF1
Column: Table1.xlsx-Supplementary_Table_S10-Unnamed_9

Paper: PMC13655231
